Paper: PMC9421945
Source: Rummagene, which extracts columns of genes from supplementary tables. Genes are given as human symbols even where the study used another organism, and not in the table's order.

Column: main.nxml--Biomarkers
Caption: in the day 5/day 0 and day 28/day 5 ratios between the two groups [**Table 2**]  The statistical analysis in the comparison of 45 biomarkers between esophageal squamous cell carcinoma patients with good and poor response to chemotherapyGood response to chemotherapy groupIFN-γIL-12p70IL-13IL-1betaIL-2IL-4IL-5IL-6TNF-αGM-CSFIL-18IL-10IL-17AIL-21IL-22IL-23IL-27IL-9IFN-αIL-31IL-15IL-1αIL-1RAIL-7TNF-βEotaxinGRO-αIL-8IP-10MCP-1MIP-1αMIP-1βSDF-1αRANTESNGF-βBDNFEGFFGF-2HGFLIFPDGF-BBPlGF-1SCFVEGF-AVEGF-D
Genes (24): IL7 CCL2 BDNF LIF IL2 CCL5 IL10 IL17A IL6 VEGFD IL9 KITLG IL27 FGF2 IL22 IL18 IL13 IL4 HGF EGF IL31 IL5 CXCL10 IL15
